Paper: PMC12117263
Gene lists read by software from the paper's tables and supplementary files (Rummagene). Names were converted to human gene symbols, whatever the organism studied; row order is not kept.

Column: DataSheet1.xlsx-Appendix_Table_S1-marker
Genes (73): ZFP69B, TXNIP, SELENOS, TSC22D3, XBP1, GPX2, TXNRD1, CXCL2, TUBE1, JDP2, ARRDC3, SP1, SLC2A8, SLC2A12, MMP13, BNIP3, LURAP1L, RGS4, GABPB1, PCK2, SETD1B, DRD5, ZNF419, EIF2AK4, KLHL24, TFAP2C, IL33, ATP6V1G2, HSD17B11, HAVCR1, EIF2S1, MAFG, HIC1, HERPUD1, ALB, CEBPG, NNMT, PTGS2, MT3, VEGFA, NCF2, SLC2A14, DDIT3, HNF4A, SLC2A3, SLC7A5, STEAP3, RIPK1, PLIN4, CAPG, SRXN1, ANGPTL7, TRIB3, DDIT4, DRD4, PSAT1, SLC1A4, HBA1, MAP3K5, VLDLR, SLC2A1, GPT2, HAMP, OXSR1, AURKA, LRRFIP1, NGB, STMN1, DUSP1, YWHAE, UBC, ASNS, SLC2A6

Column: DataSheet1.xlsx-Appendix_Table_S1-suppressor_marker
Genes (15): PRDX1, HSPB1, SLC40A1, FTL, CBS, GDF15, RELA, SESN2, SLC3A2, FTH1, NFE2L2, RRM2, GPX4, SLC7A11, NOS2

Column: DataSheet1.xlsx-Appendix_Table_S1-driver_marker
Genes (15): ALOX15, RPL8, ALOX5, ACSF2, ELAVL1, TFRC, IL6, CHAC1, ATF3, ALOX12, MAPK14, AGPAT3, HMGB1, ATP5MC3, IREB2
